Paper: PMC3303816
Gene lists read by software from the paper's tables and supplementary files (Rummagene). Names were converted to human gene symbols, whatever the organism studied; row order is not kept.

Column: pone.0033174.s013.xlsx-Sheet1-Table_S4_Gene_symbol-network_object_name_mapping
Caption: receptor H1 (HRH1) signaling, and interleukin-17 (IL17) signaling (Figures S5. S6, S7, S8, S9; **Table S4**)  Gene symbol-network object name mapping. (XLSX)  Click here for additional data file
Genes (278): NFKB1, PRKCQ, MAPK9, TNFAIP3, TUBA4B, PIK3CD, ERBB2, MAP3K14, DUSP4, RAP1A, SNCAIP, GNB3, TRAF3, SOCS1, TUBA1B, CEBPB, HSPA1A, MAP2K4, PLCB1, NFKBIE, PIK3R1, STAT5A, CEBPD, TUBB2A, HRH1, MAPK1, PSMD13, PRKCA, MAP3K4, CRKL, PSMC1, TUBB, NFKBIB, GNG10, TRAF6, NCK1, GNB4, MCM5, STAT3, SIAH2, CXCL6, CXCL5, GSK3B, PTGS2, GNG5, IL23A, IKBKB, MUC5B, MAPK12, PRKN, F3, FAS, EGF, FASLG, CDKN1A, CDKN1B, MAPK14, TRAF2, CD86, AFAP1, IL21, PSMC4, PPP3CA, TUBA8, UBE2G2, HSPA5, PDPK1, CXCL1, PSMD9, MAPK11, NFKB2, MYC, NOS2, PLCG1, MAPK13, PSMD4, PSMD10, PRKCD, MUC5AC, SMPD1, CHUK, REL, IRF1, TUBA4A, IFNGR2, GPR37, IL17A, JUN, TRAF5, TRAF3IP2, UBE2L3, IL12B, FOS, CAMK2B, PLA2G4C, EIF2AK2, GNG8, CASK, GNB5, TGFA, PSMD2, PSMD7, PLCB3, RAC1, CD40LG, SEPTIN5, PTK2B, MAP3K7, PLA2G4A, STAT2, CAMK2D, CXCL8, CUL1, PSMC6, HSPA1L, AKT1, IL17RA, PLCG2, MMP3, CFLAR, IL17RC, BTC, HSPA6, SRC, ITPR2, NFKBIA, TUBB6, PSMD1, GNG2, IFNG, NOS3, TUBA1A, AKT2, FANCC, PSMD14, IL17F, GNA11, HSPA4, CCND2, PRKCG, PRKCB, HSPA14, MAPK10, TNF, LTA, MAPK3, CALM3, PPP3R1, SNCA, TUBA1C, HRAS, HSPA9, SIAH1, BRCA1, GNG13, TP53, TUBB2B, ICAM1, DEFB4A, SHC1, PIK3CA, GNGT1, EGFR, MAPK8, PIK3CB, MAP2K1, CBL, RNF19A, CALM2, TRAF1, UBE2G1, RELB, MAP3K1, MAP2K2, GNB1, STAT1, EREG, PAK1, PSMC2, JAK3, TUBB4B, DOK2, SOS2, PRKCE, PSMD6, PLCB4, CD80, PTPN11, IFNGR1, MAP2K3, HSPA8, PTK2, JAK2, RELA, MMP2, GNG12, LYN, PLCB2, FCER2, PPP3CB, ELK1, CASP8, TUBB3, HSPA1B, PSMC5, STUB1, GNG11, TUBA3D, UBE2J1, CCL7, BCL2L1, IL1B, TUBA3E, CAMK2G, DUSP1, PPP3R2, PIK3R2, LCN2, PSMD12, RASA1, CCNE1, IL6, SP1, TUBA3C, HSPA2, AREG, CREBBP, PSMD11, HBEGF, EP300, PSMD3, UBE2L6, TUBAL3, PIK3R3, CSF3, MAP2K6, AKT3, RAF1, PSMC3, CD40, MMP1, CASP1, GNG3, TNFSF11, GRB2, GNG4, UBE2J2, TUBB8, MAP2K7, MAP3K10, GNAQ, CSF2, PPP3CC, CALM1, ITPR1, IRF9, GNGT2, JAK1, UBA1, FBXW7, CCL2, TUBB1, ATF2, PSMD5, SOS1, ILK, RAPGEF1, MMP13, NFATC1, GNG7, SMAD7, MMP9, GNB2, ITPR3, IKBKG, CCL20, PSMD8, VCAM1

Column: pone.0033174.s015.xlsx-Sheet1-Table_S6_Number_of_experimental_and_marketed_drugs_associated_with_the_top_genes_from_analyzed_pathwaysd
Caption: of the 67 differentially expressed genes with a viral frequency of at least five (**Table S6**)  Number of experimental and marketed drugs associated with the top genes from analyzed pathways. (XLSX)  Click here for additional data file
Genes (67): LYN, IL1B, MAP2K3, TRAF5, HSPA6, CXCL1, NFKBIA, MAP3K14, TNF, TP53, PTPN11, CASP8, CSF2, ICAM1, EIF2AK2, HSPA8, MYC, DUSP4, CASP1, TGFA, JAK2, CEBPD, PPP3CA, HBEGF, NFKB2, PLCB1, FAS, GNB4, HSPA1L, PIK3R1, STAT2, HSPA1B, SOCS1, CUL1, PTGS2, IRF1, CD86, STAT1, TRAF1, CCL2, HSPA4, CDKN1A, GSK3B, PTK2, JUN, CAMK2G, CCND2, MAPK14, PSMD10, TNFAIP3, PLA2G4C, UBE2L6, SOS2, CCNE1, FOS, IL6, MMP9, HSPA1A, F3, TUBB3, GNAQ, CXCL8, GNG12, PRKCA, CEBPB, CCL20, DUSP1

Column: pone.0033174.s014.xlsx-Sheet1-Table_S5_Normalized_viral_expression_and_pathway_inclusion_grid
Caption: by the number of pathways in which the gene is differentially expressed are in **Table S5**  Normalized viral expression and pathway inclusion grid. (XLSX)  Click here for additional data file
Genes (271): CASP8, ATF2, TRAF1, HSPA5, IL23A, F3, UBA1, GSK3B, MUC5B, RAC1, BTC, PIK3CD, NFKBIA, CD86, MAPK12, MMP3, MAP3K14, STAT5A, SNCAIP, CFLAR, MMP1, CD80, CREBBP, JAK2, PSMC5, MAP2K3, PDPK1, TNFSF11, GNG4, HSPA4, TUBB8, NOS2, GNG12, IRF1, SOS2, GNG13, DOK2, DUSP4, BCL2L1, JAK1, HBEGF, SOCS1, JUN, CBL, NFKB1, FOS, TUBB6, TUBB2B, CD40, PSMD3, NFKBIB, HSPA8, BRCA1, PSMD13, NFKBIE, MAP3K1, MAP3K7, GNB5, TUBA3E, CSF3, AFAP1, PSMD7, STAT1, PPP3R2, CAMK2B, PSMC1, REL, MAP3K10, PTGS2, CSF2, HRH1, MAP2K4, CUL1, MMP9, PSMD2, RASA1, PSMD1, FASLG, GRB2, PSMC3, PTK2B, CD40LG, ERBB2, JAK3, RNF19A, AKT1, CCL7, UBE2L6, TRAF3IP2, FCER2, PSMC2, CXCL8, CXCL6, PSMD5, STAT2, CASK, PIK3R3, UBE2G2, NFATC1, LCN2, UBE2J1, PSMD4, ITPR2, IFNG, MAPK13, MAPK1, CCL20, NFKB2, MAPK10, GNB3, ICAM1, AKT3, MAPK3, PRKCG, AKT2, GNAQ, TNF, CCND2, PTPN11, SMPD1, CAMK2G, CAMK2D, PLCB2, IL17F, HSPA14, CALM1, IFNGR2, CEBPD, PLA2G4C, PTK2, IL21, TRAF3, PLCB3, EGF, CXCL5, MAPK11, PPP3CA, FAS, IL1B, PIK3CB, IL17A, ITPR3, DEFB4A, SMAD7, SEPTIN5, SP1, MCM5, IL17RC, STAT3, AREG, PLA2G4A, PRKCB, ITPR1, HSPA1A, PSMD8, ILK, TUBA3D, CEBPB, CHUK, GPR37, PIK3CA, PSMD6, GNG2, MUC5AC, RAPGEF1, PSMD14, CDKN1B, UBE2J2, CCL2, EIF2AK2, RELB, MAP2K1, SNCA, TUBB3, NOS3, GNG11, RELA, RAF1, HSPA1L, DUSP1, HSPA6, IL17RA, MYC, SRC, SHC1, GNB4, GNB1, MMP2, CDKN1A, CRKL, IFNGR1, MAPK14, EP300, UBE2L3, CCNE1, TUBB4B, TUBB1, LTA, PRKN, PLCB4, LYN, PSMD12, PIK3R1, TRAF6, MAPK9, EGFR, PRKCE, TRAF5, ELK1, TRAF2, TP53, GNA11, CASP1, IL12B, MAP2K2, TGFA, RAP1A, IKBKB, MAP2K6, CXCL1, TUBA1B, PAK1, IL6, TUBA1A, TUBA3C, VCAM1, PSMC4, STUB1, IKBKG, TUBA4B, TUBB, PSMD9, MAPK8, HRAS, PPP3CB, PLCG1, TNFAIP3, PIK3R2, MAP2K7, FBXW7, PRKCD, PPP3CC, GNG5, TUBB2A, HSPA2, EREG, PLCB1, UBE2G1, TUBA4A, PRKCA, MMP13, PLCG2, TUBAL3, TUBA8, NCK1, GNG10, FANCC, CALM2, CALM3, HSPA9, SOS1, PSMC6, PRKCQ, GNB2, TUBA1C, SIAH2, IRF9, PSMD10, HSPA1B, PSMD11, SIAH1
